Paper: PMC5550424 (part 4 of 14)
Gene lists read by software from the paper's tables and supplementary files (Rummagene). Names were converted to human gene symbols, whatever the organism studied; row order is not kept.

Column: 41467_2017_212_MOESM4_ESM.xlsx-Hematlas-Genesets-Unnamed_92
Caption: to compute the associations of each ncRNA with over 6000 gene sets18 (Supplementary Data **3**)  Supplementary Data 3
Genes (83): ABCC10, AHNAK, ALOX5AP, APTX, ARHGDIG, ATP2B1, B4GALT6, BCL11A, CALML4, CAV1, CBLN3, CCDC171, CCND2, CD151, CD200R1, CD33, CD44, CDK11B, CENPN, CHMP2A, CLASP1, CPN2, CREB1, CUL4B, CYP27A1, CYTL1, DNMT1, EFNA3, EGR4, EIF5A, FGR, GATA3, GFI1B, GLI2, GRIA3, GSTM4, H2BC5, HS3ST3B1, HSD17B11, JMY, KATNAL2, KAZALD1, KMO, KYNU, LY9, MANEA, MAPT, MGST1, MLF1, MS4A3, MSR1, MYL9, NOG, ODF2, OR7D2, PER2, PGAP1, PJA2, POU2AF2, PPP3CC, PRAM1, PRKCH, PRKG1, RAB3IL1, RASGRP3, RASSF2, RGS3, RHBDF1, RNPEP, S100A11, SLF2, SNORC, SPINK1, SSX2IP, SYTL2, TAP2, TCEAL4, TGM2, TLE2, TLR1, TMEM144, TRAF5, UGP2

Column: 41467_2017_212_MOESM4_ESM.xlsx-Hematlas-Genesets-Unnamed_93
Caption: to compute the associations of each ncRNA with over 6000 gene sets18 (Supplementary Data **3**)  Supplementary Data 3
Genes (82): ABTB1, AHNAK, ANXA2, BATF3, BCL11A, BCL2L11, BHLHE40, CAV2, CENPH, CERS1, CRHR1, CYYR1, DNAJC7, EBF2, EGFR, EGR2, ELK4, FCGR2B, FGR, FLYWCH2, FPR2, GDA, GLA, GLDC, HACE1, HBD, HOXA5, HOXD3, ICAM4, IFITM1, IL10RA, IL27RA, IQSEC2, ITM2C, KCNA2, KCNJ5, KLHL35, KLRB1, KMO, LHX1, LRRC8B, LSM5, MAB21L2, MBOAT7, MEF2C, MICU3, MMP8, MRPL19, MRPS28, MYO5C, NAP1L1, NEURL1, NFIL3, NPR3, PGLYRP1, PIAS2, PILRA, PISD, PLIN3, PPP1R16B, PRKCE, PROM1, PTCH1, PTGS1, RGS11, RGS2, RMND5B, RPLP0, RRAGD, SIRPG, SLC22A5, SMURF1, SORL1, ST14, ST7, STYK1, SWAP70, TEKT2, TRO, UBASH3A, UHRF1, USH1G

Column: 41467_2017_212_MOESM4_ESM.xlsx-Hematlas-Genesets-Unnamed_94
Caption: to compute the associations of each ncRNA with over 6000 gene sets18 (Supplementary Data **3**)  Supplementary Data 3
Genes (79): ABCC10, ABO, ACSL6, ADAMTSL2, ADD2, AK5, AMOT, AP1S1, ATM, BAALC, CAVIN3, CBX8, CD163, CD38, CDCP1, CDK1, CDK5R1, CENPP, CEP70, CLEC7A, CMAS, CORO6, CSPG4, CSRP2, CSTF2T, CTSG, CXCL12, DAPK1, DNAJC9, DPH6, DPY19L2, DUSP10, ENO3, EPAS1, F13A1, FANCE, FARSA, FCRL2, FHL1, GBP1, GFRA3, GLIPR1L1, GNG7, GSX1, IFT122, IL6, KIFC2, LIN28B, LRRC34, MMP1, MMP9, MRPS6, OSM, PBX3, PILRA, PLAAT3, PLEKHA2, PPP1R15B, PRKAB2, PRPF6, PTK2, RAPGEF3, RAPGEF4, RFX4, RIMBP3C, RIN1, RORA, SETBP1, SHISA3, SHROOM4, SMAD2, SRPK2, SVIL, TCF7L2, TIAM1, TRAF1, UBE2O, WDFY3, XCL2

Column: 41467_2017_212_MOESM4_ESM.xlsx-Hematlas-Genesets-Unnamed_95
Caption: to compute the associations of each ncRNA with over 6000 gene sets18 (Supplementary Data **3**)  Supplementary Data 3
Genes (82): ABTB2, ACTR3, ADRA2A, AFG1L, ANPEP, BCL2, BIK, BST2, CCDC40, CCDC9B, CENPA, COMT, CSF2RA, CXCR4, DAAM1, DCLK2, DDX52, DIXDC1, DOCK5, EIF4EBP1, EPRS1, FAM110A, FARSB, FOXN3, FUCA1, GATA6, HBP1, IGLL1, IL31RA, ITGA6, ITGB2, JUN, KCTD7, KIF16B, L3MBTL1, LAMTOR5, LRRC7, LRRN2, MAPK14, MDGA1, MMP9, NAMPT, NREP, NRP1, NSG1, OR4K14, OSBPL3, PAWR, PDLIM7, PGF, PLEK, POLR2F, PRDM16, PXDN, PYGL, RAB3IL1, RAMP1, RASGRF2, RBM7, RBMS3, RFTN2, RIOK3, RTN2, S100A4, SATB1, SEMA3A, SEMA6D, SEZ6L2, SLC25A40, SLC28A3, TBC1D2B, TBC1D9, TCEAL9, TCTN1, TLL1, TMEM44, TRIO, TRPC1, UBASH3A, VIM, WARS1, ZNF580

Column: 41467_2017_212_MOESM4_ESM.xlsx-Hematlas-Genesets-Unnamed_96
Caption: to compute the associations of each ncRNA with over 6000 gene sets18 (Supplementary Data **3**)  Supplementary Data 3
Genes (84): ACOT7, ACTR2, ALOX5, APOBEC3A, ARHGAP29, BCL3, BGN, C6orf62, CAPN7, CBX1, CD1A, CDC42EP5, CFAP184, CGB8, CLPP, CNN3, CNR1, CPT1C, CPTP, CSF2RB, CXXC4, DCLK2, DDIT4L, DNAJC5B, EMC3, ENOSF1, ERH, FBXW7, FGF20, FGFBP2, FLT3, FSTL1, GNS, HHEX, HIP1R, HPGD, HSD17B4, IL6ST, IMPA2, KBTBD8, KCND1, KIFC3, LARP1, LPCAT1, LRRC8C, LRRN2, MAB21L2, MAP4K4, MCTP1, MEPE, MMP28, MOCOS, MPP7, MYCL, MYCT1, MYO1E, NAP1L1, OAS2, P2RX5, PIP5K1B, PODXL2, PPFIBP2, RBPMS, RCAN3, RET, RHBDL2, SCHIP1, SIRPA, SLA2, SLC43A2, SPATS2L, TBC1D2B, TGFBI, TIAM1, TLE4, TRARG1, TRPC6, TTC39C, TUBA4A, UGGT1, UPP1, VWCE, XPO7, ZNF44

Column: 41467_2017_212_MOESM4_ESM.xlsx-Hematlas-Genesets-Unnamed_97
Caption: to compute the associations of each ncRNA with over 6000 gene sets18 (Supplementary Data **3**)  Supplementary Data 3
Genes (81): ABCC3, ACAT2, ADIPOR1, ANKRD18B, ANLN, AP1AR, AP1S2, BEX5, C3AR1, CAVIN2, CCND1, CD300A, CD34, CDKN3, CTSE, CYP1B1, DLAT, ERAP1, ESPL1, EVA1C, FGFR3, FKBP5, GCA, GGTA1, GP5, H3C10, HEXA, HLA-DMB, HMGCS1, IL18R1, ING2, IRAK3, ITGA1, ITPR1, JADE3, LCK, LRRC75A, LYAR, LYPD5, MAF, MAP3K6, MGAM, MGLL, MGST1, MTUS1, NBPF14, NR2F2, NUDT4, OARD1, OSBPL10, OXR1, PLAG1, PLCG1, POU2AF1, PPP1R14A, QRSL1, RAB27B, RAB3B, RARRES2, RBPMS2, RIMKLB, RPL29, RPS7, RSAD2, SCN3A, SFXN4, SH3GL3, SLC25A37, SLC71A1, STAT4, TBC1D2B, TBC1D7, THRA, TMCC3, TSC2, VNN1, VNN2, WWC1, YTHDF2, ZBTB46, ZCCHC7

Column: 41467_2017_212_MOESM4_ESM.xlsx-Hematlas-Genesets-Unnamed_98
Caption: to compute the associations of each ncRNA with over 6000 gene sets18 (Supplementary Data **3**)  Supplementary Data 3
Genes (84): ADCY9, AHNAK, AKAP5, ALDH3B2, ATP1B2, BNIP3, CCNB1, CCND2, CD28, CD36, CITED1, COL24A1, CTTN, CYP24A1, E2F8, ELL2, ENOSF1, ERG, EWSR1, FCGR1A, FCRL3, GAL, GRINA, H2BC14, HLF, HMOX1, HNRNPA3, HSD11B1, ICA1, ICAM3, IFI27, IFIT2, IFT88, IMMT, ITGA6, ITGA9, KCNJ1, KLF1, KLHL3, LAT, LHX1, LRRC8C, MEGF6, MOV10, MPDZ, MPEG1, MSRB3, MT2A, MXD1, NLRP3, NT5E, PDILT, PLAG1, PLPP5, PPIC, PPP1R42, PPP2CB, PRB3, PXN, RBBP6, RBPJL, RLIM, RTN4, SCN3A, SFXN3, SLC15A4, SLC6A20, SLC6A5, ST7, ST8SIA4, SUSD1, TBC1D12, TEAD2, TLR7, TM4SF1, TMBIM6, TMPO, TREM2, TSC22D2, TUBA4A, VDR, YES1, ZCCHC18, ZNRF2

Column: 41467_2017_212_MOESM4_ESM.xlsx-Hematlas-Genesets-Unnamed_99
Caption: to compute the associations of each ncRNA with over 6000 gene sets18 (Supplementary Data **3**)  Supplementary Data 3
Genes (83): AIF1L, AKR1A1, ALG14, AMY1A, ARMH4, ATF6, ATP2B1, AUTS2, BLNK, C1QTNF5, CAMK2D, CASP1, CCR10, CDR2, CELF4, CLIC4, CMTM5, COL16A1, CORO1C, CYP26A1, CYTL1, DKK1, DOCK4, EFHC2, ELANE, ENAH, EXOSC1, FOXD2, GBA2, GPR26, GRHL2, GSTA4, GZMA, HCST, HSD17B13, IFT38, IRAG1, ITGA8, JMJD1C, KANK2, KLF4, LIMD2, MAF, MCM4, MRC2, MSR1, NAAA, NADK, NCAM1, NDNF, NFIB, NRXN1, OR52E2, OXSR1, PCDHA3, PDZD2, PLEK, PRMT8, PROM1, PSMA7, RBM20, RBM7, REEP3, RNASEH2B, RNF125, SEZ6L2, SHISA2, SIGLEC11, SLAMF7, SLC12A2, SLC22A17, SLC40A1, SPATA13, STMN2, TLX2, TNFRSF13B, TNFRSF4, TREM1, TUBB2A, UBE2L6, VWDE, WASL, ZNF280D

Column: 41467_2017_212_MOESM4_ESM.xlsx-Hematlas-Genesets-Unnamed_100
Caption: to compute the associations of each ncRNA with over 6000 gene sets18 (Supplementary Data **3**)  Supplementary Data 3
Genes (86): ABCB4, ADRA1A, ANKRD10, ARHGDIB, ASPM, BNIP3, BPIFB3, C1orf21, CASP1, CCNG1, CD109, CD1E, CD244, CD302, CD6, CD8A, CIB3, CNTN1, COL4A1, CPNE8, CYP27B1, DENND5B, DGAT2, DLX5, ENPP1, EPHX2, ETF1, ETV6, F2RL1, FCER1G, FCHSD2, FCRL2, FN1, FOXA3, FUBP1, GATA1, GMNN, GRAP, GTF3C6, HBZ, HYAL1, ICAM5, KCNE3, LAIR2, LEF1, LMTK3, LRIG1, LRSAM1, LST1, MAGI1, MEFV, MR1, MRPL13, MT3, NCF1, NR4A2, OVOL2, PLAUR, PPP3CA, PPP3R1, PTCH1, PTGS1, RAD51, RAG2, RASGRP3, RAX, RGCC, RNPC3, RPL31, SCARF1, SERPINB8, SIRPG, SIX1, SLK, SMC4, STAT5A, TGM5, TIE1, TINCR, TRAPPC5, TSPAN2, WDR1, WWTR1, ZDHHC20, ZMYND15, ZNF233

Column: 41467_2017_212_MOESM4_ESM.xlsx-Hematlas-Genesets-Unnamed_101
Caption: to compute the associations of each ncRNA with over 6000 gene sets18 (Supplementary Data **3**)  Supplementary Data 3
Genes (78): ACP2, ANKH, APOBR, ATG4B, ATP1B1, ATXN1, CALCRL, CCDC169, CD276, CD3D, CDKN2C, CLEC7A, DEPTOR, DLX5, DRAM1, EHD3, ENSA, EPHA4, FCER1G, FDX1, FKBP7, FKBP8, FN1, GGA2, GLA, GLOD5, GPR119, HTRA3, HYLS1, IFT38, IGSF6, IL6R, IL6ST, KCTD14, KDM5B, KIR2DS5, LCP2, LRP12, MADD, MDH2, MFGE8, MTHFD2, NFAM1, NIPAL3, NPR3, NUCLEOLIN, PELI1, PFKM, PIGR, PLIN5, PPM1G, PRR11, PTPN12, RABGGTB, RASSF8, RIPK4, RSL1D1, RUNX1, SCD, SLC14A1, SLC6A15, SMARCA2, SMPDL3A, SNX10, ST3GAL1, SVIL, SYT12, TAF4, TEC, TEK, TNFRSF18, TRIM62, TSPO, UCHL1, VNN2, ZDHHC20, ZER1, ZNF133

Column: 41467_2017_212_MOESM4_ESM.xlsx-Hematlas-Genesets-Unnamed_102
Caption: to compute the associations of each ncRNA with over 6000 gene sets18 (Supplementary Data **3**)  Supplementary Data 3
Genes (79): ACKR1, ACOT9, AIFM3, ALAS1, AMIGO3, ARL4C, ATP6V0A2, B2M, BCL3, BCL7A, CACTIN, CAMTA2, CD302, CD44, CDHR1, CDR2L, CERK, CLEC11A, CLEC3B, CLGN, COL4A2, CPPED1, CSF2RB, CTH, DOCK3, DUSP10, EEF2, ELOVL6, EML6, EPHX2, FAM89B, FAR2, FHL2, FNBP4, GATA2, GATM, GJB5, HGF, IGHMBP2, IL1B, IL22, JCHAIN, KCNIP4, KCNK4, KIR2DL4, KLK8, KMO, LDHB, LRRC56, MKI67, MPZL2, MX1, MYO1F, NPL, NPY, NUP88, NYNRIN, OGFR, OLIG1, PHACTR4, PHLDB1, PRKX, PTGDS, RASA2, RASSF5, REEP3, RGCC, RPL9, RUNX2, SGK3, SIRPG, SLC25A25, SMIM14, SPATA20, TBC1D1, TBC1D24, TENM1, TGM5, ZNF440

Column: 41467_2017_212_MOESM4_ESM.xlsx-Hematlas-Genesets-Unnamed_103
Caption: to compute the associations of each ncRNA with over 6000 gene sets18 (Supplementary Data **3**)  Supplementary Data 3
Genes (80): ANGPT2, AP1S2, ARHGAP21, ATOX1, BCL11A, BLCAP, BPNT2, CCDC43, CD40, CD79B, CD99, CDC50B, CDR2, CERS6, CMPK2, CTSO, DENND4A, DGCR8, DLK2, DNER, DPP4, DSTN, DSTYK, DYRK2, ENPP3, ERLIN1, FAAH, FCGR2C, FLVCR1, FUBP1, GIMAP1, GPRC5C, HADH, IL12RB1, IL1RAP, IL6ST, KCNH1, KIR2DL3, LEO1, LIM2, LOX, LST1, LTB, MAP1A, MCOLN2, MEF2C, MPEG1, MSMO1, MT1M, MTARC2, NAV2, NELFE, NID1, NKX3-2, NLRP12, NSUN7, NTRK1, PDE6A, PLEKHA5, PRDX5, PRKAR2B, PTPRF, PTPRN, RARG, RASL11B, RHBDF1, RHOBTB1, RMND5B, ROBO4, SH3KBP1, SLC16A12, SLC35D2, SPINK2, ST7, TFPI, TGM2, TMEM156, TMEM255A, TYROBP, ZDHHC14

Column: 41467_2017_212_MOESM4_ESM.xlsx-Hematlas-Genesets-Unnamed_104
Caption: to compute the associations of each ncRNA with over 6000 gene sets18 (Supplementary Data **3**)  Supplementary Data 3
Genes (79): ACACA, ADGRA3, AHNAK2, AKAP13, ANXA2, AOAH, ARHGAP25, ATG16L2, BLOC1S1, CAP1, CAPN7, CD63, CDCA2, CDK2AP2, CKS1B, CLEC4A, CRIP3, CYP26B1, DCC, DCUN1D5, DPYS, DPYSL5, DUSP19, EDN3, EZR, FGD1, FLT1, FUT1, G3BP1, GPR65, GPR75, GUCY1A2, IL33R, IRS1, KDM5B, KLHL29, LDHB, LDLRAP1, LRIG3, LUZP1, MBNL3, MORC4, MXRA7, MYDGF, NEIL1, OLFM4, PALM, PGK1, PNISR, PRAM1, PSAP, RAB34, RASGRP1, RECK, RNF157, RNF208, ROBO4, SCNN1A, SLC25A36, SNRPA1, SNX5, SOD2, SSX2IP, STARD9, TFR2, TMEM63B, TNFRSF21, TPT1, TRIM13, TRPC1, TSHZ3, TSPAN17, TXNDC5, UNC5CL, VCL, WFS1, WT1, YAF2, ZNF407

Column: 41467_2017_212_MOESM4_ESM.xlsx-Hematlas-Genesets-Unnamed_105
Caption: to compute the associations of each ncRNA with over 6000 gene sets18 (Supplementary Data **3**)  Supplementary Data 3
Genes (77): ABCA1, AFAP1, ALPP, ANO1, ARHGAP17, ARPC5L, ATP1B1, BGN, BPNT2, CAVIN1, CCNF, CD14, CD46, CDC14B, CDC45, CDC50B, CFLAR, CLEC7A, CNNM1, CPNE8, DACH1, DPP3, DRD1, ENDOU, ENPEP, EPB41, EPHA4, FKBP1A, GATA2, GNAS, GNLY, GPR158, GRAP2, HERC5, HMBS, HS6ST1, HSPG2, IL32, KCNA3, KCNK17, KLHL34, KRT18, KYNU, LIMS1, LY6G5B, MAGED2, MYB, NCF4, NNMT, NOD2, NPY, NR2E3, NUCB2, ORM1, PGAP2, PHTF2, PHYH, PNISR, PSTPIP2, PWWP3B, RADX, RIN3, RNF14, RNF217, S100A2, SERPINA1, SH3RF1, SLC25A29, STK32B, SYTL4, TMEM43, TNFSF10, USPL1, WASF1, WRAP73, ZNF585B, ZSCAN9

Column: 41467_2017_212_MOESM4_ESM.xlsx-Hematlas-Genesets-Unnamed_106
Caption: to compute the associations of each ncRNA with over 6000 gene sets18 (Supplementary Data **3**)  Supplementary Data 3
Genes (76): AFAP1L1, AP1S3, AP3B2, BCL2L11, BTLA, CACNB4, CALD1, CCDC68, CCDC74B, CD63, CD74, CDH2, CELF2, CIBAR1, CNOT8, CYGB, DBX1, DENND6B, DIO2, DPEP3, DRC7, DSC2, EHHADH, FBXO11, FES, FOXO1, FOXO4, GCNT2, GDF6, GDF9, GIMAP6, GRHL1, IFIT3, INVS, IRAK3, IRF4, ITGAM, JAM3, KIR3DL2, KLHL13, L3MBTL3, LCOR, LYNX1, MAGED1, MEIS1, MS4A3, NEDD9, NELL1, PADI4, PHF2, PLCB1, PPP1R21, PRIM2, PTPRU, RGS10, RHCE, RHOU, RNF41, RUFY1, SEC62, SIGLEC5, SLC25A36, SP100, SPRED2, SPTB, STX3, SUSD1, THOC1, TMEM144, TMEM38B, TOP2B, TRIM47, TUBA4A, UGT2B15, WRAP53, ZNF703

Column: 41467_2017_212_MOESM4_ESM.xlsx-Hematlas-Genesets-Unnamed_107
Caption: to compute the associations of each ncRNA with over 6000 gene sets18 (Supplementary Data **3**)  Supplementary Data 3
Genes (79): AHSP, AMER2, APP, ATOH8, ATP2A1, ATXN10, C3, CACNB2, CBY1, CCDC74A, CD34, CDKN1A, CUX1, DGAT1, DHH, DPP4, DSC3, DST, ENOSF1, ETV5, EXOSC8, FAM178B, FSCN1, GINS2, GMFB, GPR160, H2BC21, HIVEP2, HSPA1B, ICA1, ICAM5, IFITM1, IPO8, ITK, KCNA3, LAT2, MAP3K7, MN1, NDFIP1, NRP1, OSTF1, PADI6, PDLIM1, PGLYRP1, PHC1, PIGB, PILRA, PLCB4, PPARGC1A, PPM1F, PTPN21, RABEP2, RAI2, RASL10A, RBFOX2, RHOJ, RINL, RIPK2, RMP64, SETBP1, SGIP1, SIGLEC8, SLC31A2, SMARCA1, SMPDL3A, SP140, SPAG4, STK39, TGFBI, TIGD3, TJP2, TMEM14A, TRAK2, TRPM6, TSC22D1, VAX1, VEGFC, ZNF318, ZNF521

Column: 41467_2017_212_MOESM4_ESM.xlsx-Hematlas-Genesets-Unnamed_108
Caption: to compute the associations of each ncRNA with over 6000 gene sets18 (Supplementary Data **3**)  Supplementary Data 3
Genes (78): ALDH2, ALOX15, ATP6V1E1, BEND5, BPI, BRCA2, CD200R1, CDK16, CDKN1A, CDO1, CLDN12, CTNNA1, DDX17, DEPTOR, DGAT2, DSG2, ENDOD1, EPS8L2, FCMR, FEN1, FLVCR2, GIMAP2, GMPS, GPC6, HOPX, IKZF2, JAK2, LGALS1, LRFN3, MAPK10, MIEN1, MSRB1, MYO1F, NPDC1, OLFM4, OR4A5, ORC6, OTUD1, PABPC4, PARD3, PAX6, PDE10A, PGS1, PI16, PLAGL1, PLCG2, PON2, PPP1R15B, PTGS1, PTK2, PTPRK, PVRIG, REL, RNF121, RO60, RRAS2, RTP2, S100A9, SCNN1G, SFRP2, SIAH2, SIGLEC5, SLC11A1, SLC22A16, SLCO3A1, SLX1A, SNX30, SOCS2, SOX2, SOX4, SYNE2, TMEM38B, TPM4, TRPS1, UBA7, ZC3HAV1L, ZNF83, ZSCAN10

Column: 41467_2017_212_MOESM4_ESM.xlsx-Hematlas-Genesets-Unnamed_109
Caption: to compute the associations of each ncRNA with over 6000 gene sets18 (Supplementary Data **3**)  Supplementary Data 3
Genes (78): A2M, ACCS, ACSL6, ADAMTS6, ADIPOR1, ANG, CD58, CDH23, CDK6, CDS1, CEBPA, CELF2, CLIC2, COMMD10, COPZ2, CPNE8, CPPED1, CRABP2, CTNNA1, CXCR4, DIO3, DOCK9, DSP, DSTN, FZD2, GLYATL1, GNAS, GPRASP2, H2AX, H3C12, HCK, HSPA2, ITPR1, KDM7A, KREMEN1, LIMCH1, LRBA, LRTOMT, LTBP3, LY6S, MAP1B, MED8, MMP15, MT1B, MVP, NNT, OR5J2, PDE4B, PDLIM1, PDSS1, PDZD8, PFKFB4, PIK3R6, POLR3G, POU2F2, PRPF39, PRSS1, PTH2, RARRES2, RCAN1, RETREG1, SDCBP, SEMA4D, SEMA4F, SLAMF1, SMN1, SPINK2, SYNJ2, SYT11, TLE2, TMEM65, TSPAN32, TXNRD3, UBA52, UFD1, UTS2, VCL, ZNF219

Column: 41467_2017_212_MOESM4_ESM.xlsx-Hematlas-Genesets-Unnamed_110
Caption: to compute the associations of each ncRNA with over 6000 gene sets18 (Supplementary Data **3**)  Supplementary Data 3
Genes (78): ADARB1, ADGRE2, ALKAL1, AMBN, ANGPT1, ANK3, ARHGAP24, ATP5ME, BEX3, BEX4, BHLHE41, BRI3, CAVIN2, CCM2, CD300E, CD59, CD68, CDX1, CEACAM8, CKAP4, CREM, DKK2, DST, E2F8, EIF5A, ERBB3, FKBP1B, GLB1, GRAMD1C, HAS2, HEMGN, HIVEP3, HOXD8, IGFBP7, IL17RB, ITPA, KCTD2, KHDRBS3, KLF1, LGMN, MAGED1, MGST2, MLF1, MPL, MRPL12, MYO1C, NFIC, NTRK3, OSR1, PAWR, PDGFRA, PHLDA3, PIGM, PILRA, PRMT3, PRRT1, PVRIG, RACK1, RCN1, REL, RGS8, RLIG1, RNF24, RWDD3, SERPINB2, SH3PXD2B, SLC35B2, SPTBN1, SRGAP2C, STX7, TBCE, TCEAL9, TIAM1, TMEM163, TNS3, TPSB2, VLDLR, ZNF385A

Column: 41467_2017_212_MOESM4_ESM.xlsx-Hematlas-Genesets-Unnamed_111
Caption: to compute the associations of each ncRNA with over 6000 gene sets18 (Supplementary Data **3**)  Supplementary Data 3
Genes (77): ADK, AGPS, AMY2B, ARHGAP9, ATP2C1, BMF, C1RL, CALM1, CD163, CDH26, CEBPA, CLU, COL4A6, DLL1, DOCK9, DUSP1, DUSP4, EDIL3, ESR1, FAM171B, FBLN5, FCHO2, FES, FOXA3, FOXB1, GAD1, GCM1, GIMAP4, GNAO1, GNPAT, GNPTAB, H2BC18, HOXC11, IGFBP5, IGFLR1, KIF21B, KPNA2, LDLRAD4, LGMN, LRRC36, MAMDC2, MAP3K9, MCUB, MICAL1, MME, MUC1, MYO1E, NAAA, OBSL1, PKD2, PLCH1, PROKR2, RASGRP3, RNF149, RP1L1, RPS19, RPS27, SEMA3C, SERPING1, SLC1A4, SLC27A4, SLC39A8, SLC75A1, SMIM43, SNAP91, SPTBN1, ST6GAL1, TCEAL1, TCEAL9, TFDP1, THBD, TPD52L1, TRHR, TTC38, TUFT1, TXNDC5, ZFP57

Column: 41467_2017_212_MOESM4_ESM.xlsx-Hematlas-Genesets-Unnamed_112
Caption: to compute the associations of each ncRNA with over 6000 gene sets18 (Supplementary Data **3**)  Supplementary Data 3
Genes (76): ACER3, ACTN1, AKR1B1, AREG, BAIAP2, BCL2, BEND4, C12orf76, C3, CAVIN3, CCL3, CEBPD, CERS2, CGB8, DLC1, DLL4, EBF1, EFEMP1, EGR3, ERBB4, ERRFI1, FOXO3, FSTL1, GATA2, GFOD1, GLP1R, GPM6A, GTF2IRD2, H3C14, HOXA5, HRH1, IFITM2, IFNAR2, IL1R2, IL32, IL6, ITPR1, KCNA1, KIFC2, KRT8, LIMK2, MANSC1, MAP1A, MGST1, MORN4, MRPL16, NCAPD3, NEIL3, NME1, NPL, NRARP, PDE7A, PLEK2, PRDM12, PTGR3, PTPRE, RO60, SENP8, SERPINB11, SHOX, SIRPA, SLC2A3, SPI1, SRGAP2, ST3GAL6, TARBP1, TMEM38B, TMSB15A, TNFSF12-TNFSF13, TSPAN32, UBE2C, ZCCHC12, ZDHHC1, ZEB2, ZNF549, ZNF626

Column: 41467_2017_212_MOESM4_ESM.xlsx-Hematlas-Genesets-Unnamed_113
Caption: to compute the associations of each ncRNA with over 6000 gene sets18 (Supplementary Data **3**)  Supplementary Data 3
Genes (74): ACTR3, ADAMTSL3, AIF1, C5AR2, CASP1, CCNB1, CCNB1IP1, CDK18, CECR2, CEMIP, CRK, CTNND2, CTSG, DLX1, DOK6, EFHD1, EGR3, FAM177B, FCRL3, FZD3, FZD6, GAS2L1, GPCPD1, GRAMD2B, GTF3C4, HLF, IGLL1, ISCA1, KIAA0930, KIF13A, KLF6, LEP, LMNTD1, MCF2, MED14, MGARP, MILR1, MPP2, MUC19, NAA16, NCF2, NCOA3, NLGN3, NUF2, OAS1, PARVB, PDHA2, PLA2G7, PMAIP1, PPID, PPP1R1B, PPP2CA, RBFOX3, RNASE2, RNH1, SCP2, SH3BP5, SLC36A1, SLC40A1, SLITRK4, SMIM3, ST3GAL6, SYNE1, SYTL2, TGFBI, TMEM35A, TP53, TRPS1, UBE2L6, UGGT2, UTP14A, ZEB1, ZNF629, ZSCAN31

Column: 41467_2017_212_MOESM4_ESM.xlsx-Hematlas-Genesets-Unnamed_114
Caption: to compute the associations of each ncRNA with over 6000 gene sets18 (Supplementary Data **3**)  Supplementary Data 3
Genes (75): ARHGDIA, ARMCX2, ATP5MG, BCL2A1, BIN2, BMP2, C8orf89, CASP1, CAVIN2, CD226, CDC20, CFAP92, CFAP96, CGB8, CILK1, DLX2, EBPL, EFNA5, EHD3, EMB, ENPP5, EPHA2, ETFB, FCHSD2, FEZ1, FKBP1B, FKBP9, FSTL4, GADD45A, GAGE1, GLIPR2, GLUL, H2BC21, HBEGF, HDLBP, HMGN5, HYAL2, KCNIP2, KCNK5, L2HGDH, LGALS3, LHFPL6, LPAR3, LRPAP1, MAS1L, MET, MGAT4A, MICAL3, MSRB3, MTUS2, MYCN, NAP1L3, NDUFB3, NREP, ONECUT2, PARP9, PBX1, PCLAF, PIK3CB, PLEKHG1, PM20D1, PROK2, PSME3, RBM38, RRAS2, SLCO4C1, SLCO5A1, SPC25, TACR1, TCEAL9, TESMIN, TFPI, TMEM121B, TSPYL5, VIM

Column: 41467_2017_212_MOESM4_ESM.xlsx-Hematlas-Genesets-Unnamed_115
Caption: to compute the associations of each ncRNA with over 6000 gene sets18 (Supplementary Data **3**)  Supplementary Data 3
Genes (77): ACVR2A, ADAP2, ADCY4, ADGRE1, ALDH1A1, ANXA1, AQP1, ATP6V1G3, BHLHE41, CCDC25, CLIC3, CRYZL1, DAB2, DDX25, DLX3, DPPA4, DRC11, DST, DZIP1L, E2F7, EFNB3, ENC1, FAIM, FOLR1, GCNT2, GLRX, GNPTAB, GRM3, GZMK, HELLS, IFT80, IKZF1, IMMP1L, ITGBL1, JADE3, KRT18, LAMC1, LGALS4, MAP2K3, MARVELD2, MEIS1, MEIS2, MGAM, MPDZ, MPZL1, MSRB1, MYO10, NACC2, NDUFS2, NIBAN2, NTRK3, OIP5, PAQR8, PLAU, PLXNC1, PPP1R14C, PPP1R3D, PRRC2C, PSRC1, RAB34, RASL10A, RAX, SH3GLB1, SLC13A4, SLC29A1, SPG21, SRGAP2, SSBP2, STAT1, STX16, SULT1A1, TAPT1, TFPI, VWDE, ZCCHC2, ZFAND6, ZFYVE26

Column: 41467_2017_212_MOESM4_ESM.xlsx-Hematlas-Genesets-Unnamed_116
Caption: to compute the associations of each ncRNA with over 6000 gene sets18 (Supplementary Data **3**)  Supplementary Data 3
Genes (75): ACOD1, AGAP1, BARHL1, BCR, BEX5, BMF, CA6, CARD16, CC2D2A, CD81, CENPN, CSF1R, CSNK1E, CTTNBP2, DEPDC1, DLX4, EGFR, ELMO1, FBXO8, FCN3, FGFR3, FOSB, GK5, GPR65, HIVEP1, HMGA1, IFI44, IL17D, IQCB1, IRAG2, ISG20, ITGA9, LAMB2, LAPTM5, LYN, MMP14, MRPL11, MS4A1, NCF4, NLGN1, NPM2, OPN3, OR11A1, PAQR7, PARD6G, PCYT1B, PDGFD, PIGR, PILRA, PKD2, PLAUR, PLCB1, PLEKHA8, PRAM1, PSAP, PTPN14, RHOB, RSL1D1, RSPH1, SEZ6L2, SLC16A12, SLC16A8, SLC27A2, STK39, TFPI, TMEM38B, TRAK2, TRDN, TRPC5, UBASH3A, UGT2B17, YAP1, ZNF273, ZNF503, ZNF573

Column: 41467_2017_212_MOESM4_ESM.xlsx-Hematlas-Genesets-Unnamed_117
Caption: to compute the associations of each ncRNA with over 6000 gene sets18 (Supplementary Data **3**)  Supplementary Data 3
Genes (73): ABCC1, AKR1C3, ARAP2, ASNS, ATF3, BSPRY, CALCRL, CERKL, CNOT8, CPA4, CPM, CTSB, DMRT2, DSP, EIF4E3, EMX1, GIMAP6, HHIP, HMMR, HNRNPA3, IL10, IL1RAP, IL1RAPL2, IRF6, ITGA2B, ITPR1, LAT2, LPIN1, LTB4R2, MGST3, MIER2, MS4A6A, MSRB3, NCKIPSD, NCR1, NDST1, NFE2, NOP2, NOSTRIN, NPR3, OLIG2, P3H3, PANX2, PCDH11Y, PDE7A, PKIA, PLEKHA7, PLEKHD1, PM20D2, PPFIBP2, PRMT2, PROM1, PYHIN1, RAB17, RAP1B, RCAN3, RCBTB2, RPL13, RUNX1T1, SLC15A3, SLC27A3, SNX18, SOX17, SPP1, SPRED1, STMN3, STXBP5, SYT12, TMEM107, TPH1, TRAM1L1, ZBTB43, ZEB2

Column: 41467_2017_212_MOESM4_ESM.xlsx-Hematlas-Genesets-Unnamed_118
Caption: to compute the associations of each ncRNA with over 6000 gene sets18 (Supplementary Data **3**)  Supplementary Data 3
Genes (71): AARSD1, ADAMTSL5, APOE, ASPH, ATP5PO, ATP8B4, ATPAF1, CBX2, CBX8, CGNL1, CYP11A1, CYP4F3, DCSTAMP, DMRT3, DNAJC10, DNER, ELOVL2, FAM81A, FAM9B, FCN2, GALC, GALNT3, GHR, GLG1, GSPT1, GTPBP6, HMGN5, HNRNPA1, IL1R1, IL20, LAMC1, LCN10, LGALS8, LIMD2, LST1, LYSET, MAF, MMEL1, NARS1, NEUROG1, NLGN4X, PADI4, PDCD1, PELI3, PHYH, PKIG, PKP1, PPM1H, PRSS2, PSMD12, PSTPIP2, QKI, RBM25, RFC3, RGCC, ROGDI, ROS1, SLC30A5, SLC66A1, SOAT1, SOCS3, SYNE1, TAGLN2, TMEM200A, TMEM72, TNFRSF10B, TNFRSF21, TUBA4A, UGDH, VIP, ZDHHC16

Column: 41467_2017_212_MOESM4_ESM.xlsx-Hematlas-Genesets-Unnamed_119
Caption: to compute the associations of each ncRNA with over 6000 gene sets18 (Supplementary Data **3**)  Supplementary Data 3
Genes (73): ACTG1, ADGRG3, AMN1, APBA1, CD63, CGREF1, CLCA1, COCH, CREM, DCAF12, DMRTA1, DSP, EDA, ELOVL7, FAM174B, FGL1, FYB1, GADD45G, GAS7, GHR, GIMAP6, GLO1, HACD4, HNRNPA2B1, HOXA9, HS3ST2, IGHMBP2, INSM1, ISG15, ITGA2B, ITGB8, JAML, LCOR, LMAN1, LMNA, MCUB, MOSPD1, MTAP, NCF1, NPNT, NRXN1, NSG2, NT5DC3, OPRD1, PKNOX2, PLXDC2, POLE2, PRDM1, PTGER3, RADX, RAP1A, RFTN1, RHD, RUVBL1, SIAE, SLC22A15, SLC35F2, SLC39A8, SLC6A15, SPMIP10, SYVN1, TANC1, TFRC, TMEM38B, TNFRSF21, TNIK, TNRC6B, TOP2B, TPST1, TRIO, TSC22D3, UGP2, WDR4

Column: 41467_2017_212_MOESM4_ESM.xlsx-Hematlas-Genesets-Unnamed_120
Caption: to compute the associations of each ncRNA with over 6000 gene sets18 (Supplementary Data **3**)  Supplementary Data 3
Genes (74): ABCA13, ABCD2, ACVR2A, ADCYAP1, ADGRF5, AFAP1L2, APBB2, BACE2, BUB1, CASP1, CCN2, CD200, CEACAM7, CEBPB, CEP85L, CHAC1, CHD3, CLCC1, CLEC1A, DDX39A, DKK1, DMRTA2, DOK4, ECHS1, EGLN3, EIF2AK2, EMILIN2, FBXO45, FGFBP2, FUCA2, GALNT3, GOLT1A, GPD2, GYPA, HNRNPH1, IQSEC3, IRF6, KANK2, KPNA5, LGALS7, LMAN1L, LSR, MSI2, MSRB3, MUC13, MYCL, NDC80, NFIX, NRG1, OLFM1, PARP1, PIERCE1, PIK3R1, PITX3, PLAAT4, PLAGL1, PTPN6, PYGL, RGS8, ROBO3, RRM1, SMIM14, SMIM3, SPIN2A, TCF4, TESC, TMEM185A, TMEM38B, TPBG, VMP1, VXN, WARS1, ZC3HAV1, ZNF528

Column: 41467_2017_212_MOESM4_ESM.xlsx-Hematlas-Genesets-Unnamed_121
Caption: to compute the associations of each ncRNA with over 6000 gene sets18 (Supplementary Data **3**)  Supplementary Data 3
Genes (71): ARMC8, ASB11, ATP6V0D2, BMP6, C1orf115, CD244, CHAD, CHRDL2, CIAO1, CRIP2, CSF2RA, CTNNAL1, CYB561A3, DENND2D, DMRT2, DPF3, EFCAB13, EIF4B, EML5, FCGRT, FOXO1, FXYD2, GZMA, HBA1, HES6, HK2, HNRNPM, HOMER1, HSD3B2, IDH2, IRAG2, IRGC, JCHAIN, KIF11, LUZP1, MATK, MRPL33, NEK3, NME7, NMNAT1, OR1J4, PAM, PFN2, PGLYRP1, PITX1, PLPPR3, PRDX4, RHOU, ROCK1, RTN4R, SIGMAR1, SLC1A4, SLC32A1, SLC35D1, SUCO, SYTL4, TACR1, TDRD10, TENT5C, TEX15, TFDP2, TFPI, TIAM2, TMEM176A, TMT1A, TNFSF13, TPT1, TRAF1, TRIO, TRPS1, TSC22D1

Column: 41467_2017_212_MOESM4_ESM.xlsx-Hematlas-Genesets-Unnamed_122
Caption: to compute the associations of each ncRNA with over 6000 gene sets18 (Supplementary Data **3**)  Supplementary Data 3
Genes (70): ACAN, ADCY7, ADGRD1, AGPS, AKAP19, ARV1, C1QB, CALCRL, CCNB2, CELF2, CHD7, CP, CREB5, CSF1R, CXCR5, CYTIP, DBF4, DDAH2, DRD4, EIF2AK3, EMP2, EVA1B, FARP2, FBXO6, FLT3, GAGE1, GATA6, GLYATL1, HNRNPR, IL18RAP, IQCE, ITPR2, LITAF, LYSMD1, MAGED1, MLYCD, NAP1L2, NCKAP1, OAS2, P2RX1, PDZK1IP1, PHLDB1, PODN, POU2F2, PPIL6, PRIM1, PTGS2, RASGRP2, RFC2, RGS10, RHOU, SACM1L, SAR1A, SFI1, SFRP1, SHISA2, SLAMF6, SLCO3A1, SNRNP200, SPZ1, SRRM3, STYK1, TAL1, TCEAL9, TGM2, TNFSF13, TRIM65, WDR83, ZCCHC18, ZEB2

Column: 41467_2017_212_MOESM4_ESM.xlsx-Hematlas-Genesets-Unnamed_123
Caption: to compute the associations of each ncRNA with over 6000 gene sets18 (Supplementary Data **3**)  Supplementary Data 3
Genes (65): ACKR1, AMER2, ANOS1, APOBEC3H, ARHGAP6, ARID5A, ARSD, ASB4, BACE2, C1QTNF1, CALN1, CAPG, CBLN2, CDH6, CHST2, CMTM2, CYBRD1, DUSP9, ENPP2, ERG, FCN1, GBGT1, GPR101, HDAC10, HMGB2, HSD17B12, IGSF6, ITGA6, ITIH5, ITSN1, KCNE1, KLF6, LYSMD2, MAP3K20, MPZL1, MX2, MYF6, MYH10, NAV2, NES, ORM2, OTULINL, PHLDA3, PIP4P1, PRR13, PRRG4, RAB31, RAC1, RASSF4, RORA, RPLP2, S100A6, SELENOI, SLC5A1, SLC5A9, SLCO5A1, SNAPC3, SNRNP25, SUV39H2, TIMP2, TMEM61, TNFRSF10C, TUG1, VCF1, WDR91

Column: 41467_2017_212_MOESM4_ESM.xlsx-Hematlas-Genesets-Unnamed_124
Caption: to compute the associations of each ncRNA with over 6000 gene sets18 (Supplementary Data **3**)  Supplementary Data 3
Genes (69): ACOX1, ACP5, ADAMTSL4, ANP32E, APLP2, B4GALT6, BCL2, BCL9, CACNA1B, CAPG, CDK5R1, CENPO, CHUK, CIDEB, CLEC10A, CLEC7A, CMTM7, CSF2RB, CXCR2, CYB5R3, DEPTOR, DUSP6, EGR3, EP400, GRAMD1C, H1-5, HBB, HSPA14, IL37, IRF7, KALRN, KRT23, LEPR, LHX2, MAP2K5, MMEL1, NAGA, NBPF14, NICN1, NME3, PDX1, PHOX2A, PLAGL1, PLEK, PLPP3, PRC1, PRNP, QRFP, RMDN3, RPLP1, S100A8, SCARF2, SLC25A19, SLC51A, SNX25, SNX29, SOCS2, SOCS3, SORD, STK32B, STON2, TMCC1, TMEM216, TPST1, VIPR2, XPNPEP1, YES1, ZFAND5, ZNF503

Column: 41467_2017_212_MOESM4_ESM.xlsx-Hematlas-Genesets-Unnamed_125
Caption: to compute the associations of each ncRNA with over 6000 gene sets18 (Supplementary Data **3**)  Supplementary Data 3
Genes (69): ACSM3, AGRN, ALDH1A1, ANG, ASPHD2, ATOSB, BCAS4, BGN, BUB1B, CITED1, CKAP4, CNMD, CYLD, DDAH1, DUS3L, ELF2, EPAS1, ESAM, FARP1, GATA6, GNS, HAUS2, HDGFL2, HOXA5, HSPD1, HYPK, ITGAL, ITPRID2, KCNA6, KCNK12, KCTD3, KYAT3, MAP3K1, MAP4K1, MEF2C, NAA38, NAIP, NAMPT, NIPSNAP1, NIPSNAP3A, OSBPL10, OTUD3, PDGFRA, PFDN6, PGAM5, PHAX, PKP4, PLEKHG3, PLOD3, POFUT3, POFUT4, PRMT1, PRMT5, PRX, RAP1A, S100A9, SHANK3, SLC1A4, SLC35F2, SNAP23, SPINT2, ST3GAL6, SUCLG2, TGFBI, TMEM40, TYROBP, UTP18, XYLT2, ZBTB4

Column: 41467_2017_212_MOESM4_ESM.xlsx-Hematlas-Genesets-Unnamed_126
Caption: to compute the associations of each ncRNA with over 6000 gene sets18 (Supplementary Data **3**)  Supplementary Data 3
Genes (66): ANO6, ARMCX1, AURKA, BCL2, BICDL2, C3, CBR1, CD44, CKAP4, CLEC18A, COL8A1, COLQ, CSAD, CSF3R, CYP2C8, DCBLD2, EEF1B2, EMP3, EPB41L4A, FAHD2A, FAM13C, FCRL2, GAK, GSPT2, GUK1, HR, HSPE1, IGDCC4, IRX3, ITGA10, KCNE5, LAG3, LYPD2, MARK3, MID1IP1, MSRB1, MYO1C, NOXRED1, NPR3, NRIP1, NWD1, OAS1, PADI2, PCK1, PDGFA, PIERCE1, PIWIL2, PLCB4, PLEKHG2, PLK2, PRELID2, PTGER3, RGS6, SATB2, SCPEP1, SCRG1, SH3BP4, SYK, TBCC, TESC, TFPI, TLR10, TPX2, WNT7A, ZDHHC21, ZNF185

Column: 41467_2017_212_MOESM4_ESM.xlsx-Hematlas-Genesets-Unnamed_127
Caption: to compute the associations of each ncRNA with over 6000 gene sets18 (Supplementary Data **3**)  Supplementary Data 3
Genes (65): ABCG1, ADGRE1, ADSS1, AGTRAP, AJUBA, ASIC1, ATF4, B3GALNT1, CA3, CACNB2, CCDC34, CCNG1, CDRT4, CEP70, CLEC4A, CYFIP1, CYTIP, DIPK1A, DYNC1H1, EPB41L4B, FAM167A, FLNA, FZD2, GHR, GHSR, GPX4, GRM8, HIP1R, HMGA2, HMOX1, HOXA5, IGSF6, KCNMB1, KCTD20, LAMP2, LIMD2, MATN1, MCM2, MCUR1, NCKAP1, NECAB1, NPHP1, NPL, PAX9, PCDH1, PDE6C, PHYHD1, PNMT, POU5F1, RAB31, RBPMS, RHOU, SERF2, SIRPA, SLC2A3, TBC1D9, TNFSF13B, TRMT2A, TTYH1, TUSC3, UGGT2, USP34, ZEB1, ZEB2, ZNF654

Column: 41467_2017_212_MOESM4_ESM.xlsx-Hematlas-Genesets-Unnamed_128
Caption: to compute the associations of each ncRNA with over 6000 gene sets18 (Supplementary Data **3**)  Supplementary Data 3
Genes (68): ACE, ADAMTS4, ADARB1, ADH4, AGK, ASH2L, CARMIL1, CD4, CD96, CDC42BPB, CDC6, CENPL, CES5A, CFI, CHST4, CLCF1, CYBA, DGKZ, EBF1, ECE2, EPHA5, FAM20C, FCGR1A, FEZ1, HRH2, HSP90B1, IARS1, IGSF22, IL6R, ITM2A, KCNS2, LRRC28, MAL, METTL14, MYRFL, NCAPG, NCS1, NPDC1, NRG1, OGFRL1, OMD, PAX8, PCP4, PDC, PIGC, PIP4P1, PMM1, POGLUT2, PWP2, RBBP9, RGS18, RIPPLY2, RNF149, SFT2D2, SIRPB1, SST, SULF2, SULT1A1, TOR1A, TREML4, TRPC1, TYROBP, VAV2, VDR, VEZT, WDR49, ZNF165, ZXDB

Column: 41467_2017_212_MOESM4_ESM.xlsx-Hematlas-Genesets-Unnamed_129
Caption: to compute the associations of each ncRNA with over 6000 gene sets18 (Supplementary Data **3**)  Supplementary Data 3
Genes (65): ABLIM2, ATM, ATP2C1, BLVRB, BST1, CDK16, CSNK1D, CSTA, CXCL1, DCPS, DKC1, DNAJC5B, EBF2, EFHD2, ERC2, FAM20C, FOXD4L3, FOXP1, GAS1, GNB5, GYPC, HLA-B, HNF1B, IFNA2, IFRD1, IGFBP2, ISOC2, ITGAX, ITSN2, KDR, KRTAP19-5, MAPK12, MCM3, MFAP2, MIB1, MSH6, NAPSA, NR1I4, NRP2, PAX7, PBK, PCP4L1, PDIA3, PMP22, RBM47, RRAGD, RYR3, S100Z, SACS, SAMHD1, SBNO1, SESN3, SLC11A1, SMARCA1, ST3GAL1, TCF19, TERF1, TEX2, TGFBI, TNXB, TRO, UGGT1, UQCR10, ZFHX3, ZNF483
